Paper: PMC4015996
Gene lists read by software from the paper's tables and supplementary files (Rummagene). Names were converted to human gene symbols, whatever the organism studied; row order is not kept.

Column: pone.0096615.s012.docx-0-Down
Caption: with BMP2 changed 110 genes, with an overlap of 77 genes (Figure S7 and **Table S3**)  Significantly regulated genes uniformly up- or downregulated by DEX. (DOCX)  Click here for additional data file
Genes (14): JAG1 GLI3 EPHA2 FGFR1 CDH11 FOXO1 COL3A1 COL18A1 CXCL12 CASP4 CDKN2B FZD8 CD44 ARHGEF3

Column: pone.0096615.s012.docx-0-Unnamed_1
Caption: with BMP2 changed 110 genes, with an overlap of 77 genes (Figure S7 and **Table S3**)  Significantly regulated genes uniformly up- or downregulated by DEX. (DOCX)  Click here for additional data file
Genes (14): LGALS3BP WNT5A MMP13 RUNX2 TGFB3 SMAD7 RUNX1 VCAM1 SFRP4 PBX1 TBX3 NOTCH3 TIMP2 LUM

Column: pone.0096615.s012.docx-0-Up
Caption: with BMP2 changed 110 genes, with an overlap of 77 genes (Figure S7 and **Table S3**)  Significantly regulated genes uniformly up- or downregulated by DEX. (DOCX)  Click here for additional data file
Genes (13): BDKRB1 ANGPTL7 C1QTNF3 CCN2 CD109 ACAN APOD CDKN1C ANG COL9A1 COL9A3 COL11A1 CA9

Column: pone.0096615.s012.docx-0-Unnamed_3
Caption: with BMP2 changed 110 genes, with an overlap of 77 genes (Figure S7 and **Table S3**)  Significantly regulated genes uniformly up- or downregulated by DEX. (DOCX)  Click here for additional data file
Genes (14): MMP7 CXCL14 KLF15 HAPLN1 FMOD IL13RA1 FOXA2 IL20RB IRF6 MYC NFIL3 MATN3 HPRT1 STK26

Column: pone.0096615.s012.docx-0-Unnamed_4
Caption: with BMP2 changed 110 genes, with an overlap of 77 genes (Figure S7 and **Table S3**)  Significantly regulated genes uniformly up- or downregulated by DEX. (DOCX)  Click here for additional data file
Genes (14): SFRP1 NOS2 NPAS2 S100P PMP2 TIMP4 SCIN PCOLCE2 PGK1 SOX8 SCRG1 SERPINA3 SOX9 SHC4

Column: pone.0096615.s012.docx-0-Unnamed_5
Caption: with BMP2 changed 110 genes, with an overlap of 77 genes (Figure S7 and **Table S3**)  Significantly regulated genes uniformly up- or downregulated by DEX. (DOCX)  Click here for additional data file
Genes (8): ZBTB16 TUBB2B TSC22D4 TRPV4 TSC22D3 SNORC FAM180A TUBB2A

Column: pone.0096615.s002.xls-Design_Data-Supporting_Information_Appendix_S2_Geneset_of_chondrogenesis_related_genes_in_the_custom_made_multiplexed_Nanostring_geneset
Caption: For the digital mRNA profiling, a custom chondrogenic gene set consisting of 364 genes (**Appendix S2**)  Nanostring Gene Set. (XLS)  Click here for additional data file
Genes (357): FGF2 SLC13A5 IRF9 BMPR1B FAM180A BMP4 FGFR1 IRF6 SMAD5 SCIN S100B HCLS1 CCN2 IFNG CDH11 ELN CHAD FOXC1 IL20RB CD248 PDPN CDKN2C MATN1 TUBB2B ADAMTS7 ANGPTL2 LGALS3 ICAM1 SPARCL1 SMAD7 TYRO3 ACAN ADAMTS5 FOXQ1 CDKN2A CNN2 TSC22D1 PPP1R14C SOX9 ITGA5 RUNX1 COL1A2 MEF2C CDH13 ITGB1 WNT5B BGLAP FN1 ZNF385B COL11A1 ADAMTSL4 LGALS3BP WNT5A COL9A2 CD59 NOTCH3 BST1 TIMP4 ADAMTSL1 COL9A1 TUBB2A BMP6 NOG COL11A2 DDIT3 GLI1 SMAD6 NFE2 ACTA2 RNF144A TRPV4 NRG1 CCND2 FZD2 HPRT1 CHST1 CTNNB1 TGFBR1 S100P EFNB2 NOTCH2 SFRP4 CASP3 CD9 COL4A2 CITED2 ZBTB16 IL11 HIF1A CASP4 PSMC4 CRYGS PRG4 TGFB2 MST1 BEX1 CCND1 ZNF277 ANGPTL5 FMOD MMP3 RUNX3 PTCH2 WNT10B HAPLN3 HESX1 HAS1 APOE TSC22D4 CYB5B WNT11 AGTR1 NOTCH1 HEY2 PGK1 PLCD1 KERA OGN NKX3-2 CDH15 MMP7 TGFBR2 ANGPTL4 MATN3 CD55 TXNIP SOX8 BMP2 CDKN1B PRELP BMP7 KLF15 CD24 CDKN2B HAS3 JAG1 ARHGEF3 FZD9 MYC BGN IL1R1 PTH1R PMP2 FOXA3 COL14A1 CA12 COL7A1 SMAD2 CDKN1C SOX5 HP CASC3 TBX2 APOD TNFRSF11A BMPR1A TBX3 IL13RA1 C1QTNF3 WNT3A CYC1 FGF11 NPAS2 NR4A2 CARD10 COL18A1 CDKN1A FZD6 COMP IGFBP2 COL10A1 AGT ACTA1 TGFBR3 JAG2 GLI3 IGFBP6 ITGA3 GLIS3 HES1 NOS2 FGFBP2 RCOR2 SHC4 ITGA2 IL16 MEF2D COL8A1 SOX11 SOX6 PBX1 FOXD1 LRP5 HEY1 CA5B CCNB1IP1 SLAMF9 EIF2B1 IHH GLI4 IL7R CXCL14 COL9A3 KLF6 IFNB1 ANGPTL7 FOXM1 CEBPB NOX1 RASL11B ELF1 LPAR4 CHST3 PANX3 VCAM1 TMEM100 MMP8 WNT4 SFRP1 OAF MAF IFNA1 VCAN KLF4 DKK2 SERPINA5 CITED4 HAPLN1 IGFBP3 FGFRL1 RUNX2 CCNYL1 ANG RPL37A TGFB3 SOCS2 TIPE3 LUM BCL6 MATN2 PPARG CD74 NGEF STK26 BID SMAD4 BMPR2 EPHA2 COL3A1 FZD7 SPP1 HAS2 MMP28 FRZB EPYC MGP COL1A1 SMAD1 CRLF1 TSC22D3 FZD4 COL6A1 SFRP2 HMBS DCN GLI2 SNORC ADAMTS1 IGFBP1 ARHGEF19 MATN4 NFIB FOXC2 LRP6 SMAD3 FGFR2 CEBPA IGFBP7 TIMP2 ITGA1 WNT7A CD44 LGALS1 MIA TGFB1 CDKN2D NFAT5 MAFB BDKRB1 JUNB STEAP3 FGFR4 FZD8 OMD DKK1 CXCL12 IGFBP4 MMP1 IGFBP5 SP7 VBP1 COL12A1 PTCH1 HYAL1 CDH2 CBFB FOXD2 KLF13 FOXA2 NFKBIA COL4A1 DPT CD109 DLX5 SERPINA3 TBX15 MSX1 ARNT2 CHST6 SCRG1 CCNA2 MMP2 MMP9 MMP13 CCNF CNN1 RPS27L FGFR3 TNFSF11 SDC3 LEF1 ZNF521 SERPINA1 CRTAP TBP PLCG2 EFNA1 RYK S100A1 FGF7 CXCL16 CRTAC1 CA9 NFIL3 AGTR2 FOXO1 COL27A1 CP SMAD9 PCOLCE2 ERF IL6 ALPL CCNB2 PTHLH CCL2 SMO

Column: pone.0096615.s002.xls-Design_Data-Unnamed_8
Caption: For the digital mRNA profiling, a custom chondrogenic gene set consisting of 364 genes (**Appendix S2**)  Nanostring Gene Set. (XLS)  Click here for additional data file
Genes (362): S100P NFIB CCND1 CCNYL1 CRTAP TGFBR2 FOXM1 FOXA2 TGFBR3 MGP SDC3 CEBPA NOS2 CDH2 RUNX3 BCL6 ACTA2 PLCG2 COL10A1 WNT5A TSC22D3 MYC IL11 RPS27L FOXD2 IFNG LRP6 IGFBP7 KERA BMPR2 RUNX2 ICAM1 NRG1 SP7 NOX1 BMP6 CDH13 CD24 ANGPTL7 IGFBP4 COL2A1 TGFBR1 MMP2 TBP COL11A2 TGFB1 SMAD6 CP CXCL16 MEF2C HP FOXD1 FZD9 COMP FRZB BGN SMAD5 IRF6 AGT NPAS2 MATN2 HES1 FZD6 NOTCH2 NFIL3 CA12 DLX5 NOTCH3 CCN2 SFRP1 FGFR1 S100B TBX15 LEF1 MST1 TIMP4 PDPN IFNA1 DCN SOCS2 CASC3 NGEF HCLS1 APOD HYAL1 CNN2 SMAD4 CHAD SLAMF9 GLI2 NOTCH1 RASL11B LUM AGTRAP DPT KLF13 SMAD2 BEX1 MMP9 IGFBP5 ARHGEF19 BID MSX1 FZD2 TYRO3 HAS1 SERPINA5 RPL37A DKK1 CDH11 CHST1 TIMP2 TGFB2 SPARCL1 IL1R1 IHH FGF11 SHC4 ITGA2 HAS2 WNT10B WNT7A MIA COL8A1 BMPR1A CARD10 SNORC TUBB2B FGFR3 C1QTNF3 KLF4 ELN KLF15 COL9A2 HEY1 ZNF521 NKX3-2 CDKN2C COL9A3 COL7A1 JAG2 IL7R ZNF385B IL13RA1 ANG NFE2 ARHGEF3 OMD COL18A1 ANGPTL5 PMP2 OGN SOX5 PTCH1 LPAR4 PPARG NFAT5 CITED4 LGALS3 COL9A1 CA9 BST1 PTH1R COL4A2 PTCH2 EFNB2 MMP1 S100A1 MMP8 CHST6 CD109 SMAD1 PSMC4 LGALS3BP JUNB TBX3 HEY2 PLCD1 LGALS1 EFNA1 CDKN1C CCNB2 MATN4 JAG1 SFRP4 MAFB IGFBP2 IFNB1 RUNX1 IRF9 GLI4 PRG4 PCOLCE2 ADAMTS5 CCL2 TRPV4 BDKRB1 SOX11 BMP7 FGFBP2 COL14A1 WNT11 SMAD3 ADAMTSL4 MMP7 PGK1 HAPLN1 SMAD7 VBP1 ZNF277 OAF HMBS SMO ACTA1 EPYC MMP13 RYK ARNT2 CBFB SLC13A5 TNFSF11 CASP4 IGFBP3 FOXQ1 ITGB1 HAPLN3 PBX1 MMP3 COL11A1 CDKN2B WNT5B CCNB1IP1 BMPR1B FOXO1 CASP3 ANGPTL4 CD44 CDH15 TUBB2A TNFRSF11B MATN3 PTHLH CA5B NR4A2 MAF ERF CNN1 SOX8 CD59 IGFBP1 RNF144A CD248 STK26 CITED2 CDKN1A APOE TBX2 COL12A1 DKK2 MATN1 HIF1A CCNF CDKN2D CRYGS HESX1 SFRP2 COL1A2 WNT4 SOX9 CD9 FOXC2 COL3A1 TMEM100 CYC1 TIPE3 ANGPTL2 IL16 COL27A1 CD74 ELF1 FZD4 STEAP3 IL6 WNT3A EIF2B1 VCAM1 BMP2 SCIN BGLAP HPRT1 FGFR4 CTNNB1 EPAS1 SPP1 CHST3 SERPINA1 CDKN1B FGFR2 ZBTB16 FGF2 CDKN2A COL4A1 SERPINA3 TXNIP PPP1R14C IL20RB CRLF1 EPHA2 CYB5B FGF7 CCNA2 TSC22D4 COL1A1 ALPL GLIS3 ANGPT2 ADAMTSL1 AGTR2 PRELP SMAD9 PANX3 AGTR1 FZD7 IGFBP6 ADAMTS1 DDIT3 SCRG1 MEF2D NOG COL6A1 ITGA3 CXCL14 ACAN MMP28 ITGA5 HAS3 SOX6 CD55 FAM180A CRTAC1 FZD8 KLF6 NFKBIA TNFRSF11A CCND2 FOXC1 ADAMTS7 FOXA3 FMOD LRP5 FN1 FGFRL1 CEBPB TSC22D1 BMP4 ITGA1 TGFB3 GLI1 VCAN GLI3 CXCL12 RCOR2
